Gene lists read by software from the paper's tables and supplementary files (Rummagene). Names were converted to human gene symbols, whatever the organism studied; row order is not kept.

Genes (5): MT-ATP6, MT-ND5, MT-ND3, MT-ATP8, MT-ND2
Column: 41598_2019_Article_47500.nxml--Location
Caption: Total number of polymorphic sites in MT-ND2, MT-ND**5**  Gene Diversity parameters showing polymorphic sites, haplotype, average number of differences and nucleotides in therespective mitochondrial genes in all subjectsMT-ATP6MT-ATP8MT-CYBMT-ND2MT-ND3MT-ND5

Genes (6): MT-ND5, MT-ATP8, MT-ND3, MT-CYB, MT-ND2, MT-ATP6
Column: 41598_2019_Article_47500.nxml--Gene_sites

Paper: PMC6662842
